Paper: PMC13771702
Gene lists read by software from the paper's tables and supplementary files (Rummagene). Names were converted to human gene symbols, whatever the organism studied; row order is not kept.

Column: v1.xml-Table_1-CEAP_class
Genes (5): C2 C4A C6 C3 C5
